Paper: PMC4957485
Source: Rummagene, which extracts columns of genes from supplementary tables. Genes are given as human symbols even where the study used another organism, and not in the table's order.

Column: pev266.nxml--Nearest_gene
Caption: Four SNP located on chromosomes 4, 18, **2**  SNP with genome-wide significance for 8 carcass traits by GLMFGFBP2FAM184BQDPRLDB2ZNF302PGO2SMARCA2PLXDC2ITFG3CGRRF1TULP4
Genes (10): FAM234A, ZNF302, QDPR, FAM184B, CGRRF1, FGFBP2, SMARCA2, PLXDC2, LDB2, TULP4
